Paper: PMC5188446
Gene lists read by software from the paper's tables and supplementary files (Rummagene). Names were converted to human gene symbols, whatever the organism studied; row order is not kept.

Column: nutrients-08-00791.nxml--Unnamed_0
Caption: a 2% agarose gel containing ethidium bromide. Sequences of the primers are listed in **Table 2**  The sequences of experimental primers used for RT-PCRFASPPARγSREBP-1CSREBP-2HMGCRACCABCG5ABCG8CYP7A1CYP8B1SOD1SOD2TNF-αIL-1βIL-6MCP-1GAPDH
Genes (12): SOD2, FAS, GAPDH, CYP8B1, CCL2, ABCG8, ABCG5, HMGCR, IL6, SREBF2, CYP7A1, SOD1
